Paper: PMC7010597
Gene lists read by software from the paper's tables and supplementary files (Rummagene). Names were converted to human gene symbols, whatever the organism studied; row order is not kept.

Column: Table_2.XLS-A-organoid-The_potential_subsequent_key_genes_identified_for_A-organoids
Caption: 4 potential key genes for A-, AS-, AK-, and AKST-organoids, respectively (Figures S6A,B and **Table S6**)  Click here for additional data file
Genes (32): MUC4, RYR1, LATS2, PHIP, GNAS, TNS1, PIK3CA, PIK3CG, TNXB, DOCK2, CACNA1B, CACNA1S, MYH2, CACNA1H, KRAS, PKHD1, DSCAM, OPRD1, ERBB4, NRG1, RYR3, CCDC88A, PPM1E, KCNQ3, COL11A1, DYSF, DLC1, LRRC7, TIAM1, NEFH, AHNAK, SYNE2

Column: Table_2.XLS-AS-organoids-The_potential_subsequent_key_genes_identified_for_AS-organoids
Caption: 4 potential key genes for A-, AS-, AK-, and AKST-organoids, respectively (Figures S6A,B and **Table S6**)  Click here for additional data file
Genes (89): KDR, CACNA1S, KCNQ4, CD163, KCNQ5, CLCA1, MYLK, TNK1, PTPN11, PLXNA1, DLC1, MCF2, GAA, DCAF1, PPM1E, CACNA1B, RYR3, PIK3CA, ASAP1, EPS8L1, OPRD1, SLC8A1, SYNE2, SOS2, ATRNL1, CHUK, ATAD2, ITPKB, KRAS, RYR1, ELMO1, PPRC1, BCL9, ITGB2, NRG3, IL2RG, TRPV6, SLC4A2, IL1RAPL1, PLA2G7, LRRC7, MTUS1, SCN10A, NEFH, MPP2, PBRM1, GLUD2, POU4F2, BANK1, WASF3, DUSP5, IGF2BP1, MAGEA12, ABCB1, TRPC4, PLEKHG2, KCNQ3, AMPD1, GNAS, GSK3B, ATP6V0A4, PTPN5, GRM1, MTOR, GAD2, MYH2, VAV1, LIFR, CTNNA3, DOCK2, GRIN2A, LATS2, IRS2, PTEN, GCNT1, TSHR, GP6, STRADB, CCDC88A, GRIN2B, ITGA6, ITPR1, ROS1, RASGRF1, EPB41L1, MAP2K6, THOC5, MUC4, PKHD1

Column: Table_2.XLS-AK-organoids-The_potential_subsequent_key_genes_identified_for_AK-organoids
Caption: 4 potential key genes for A-, AS-, AK-, and AKST-organoids, respectively (Figures S6A,B and **Table S6**)  Click here for additional data file
Genes (55): PCDH18, KDR, PPM1E, PKD2L1, IRS4, ABCB1, PIK3CA, POU4F2, MYLK, LIFR, RAF1, MTOR, GRM5, AMPD1, ICAM5, GRM1, TYRO3, DOCK2, COL11A1, EHBP1, MUC4, GRIA4, AK9, PTPN13, INSRR, IL31RA, AKAP12, RYR1, PIK3CG, PRKCI, GAA, DLC1, RYR3, IRS2, RASGRF1, NEFH, PLCG2, IRF2BPL, DSCAM, PDGFRA, WASF3, IRS1, PPRC1, TNS1, NSMAF, RET, TNXB, MYH2, CDH2, CCDC88A, SYNGAP1, TIAM1, SOS1, PKHD1, MYO18B

Column: Table_2.XLS-AKSTP-organoids-The_potential_subsequent_key_genes_identified_for_AKSTP-organoids
Caption: 4 potential key genes for A-, AS-, AK-, and AKST-organoids, respectively (Figures S6A,B and **Table S6**)  Click here for additional data file
Genes (6): BCL9, AMPD1, GRIN2A, PTEN, PKHD1, NEFH
